Gene lists read by software from the paper's tables and supplementary files (Rummagene). Names were converted to human gene symbols, whatever the organism studied; row order is not kept.

Genes (46): MYC XRCC1 ABCB4 IDH1 ATP8B1 BRAF LTO1 BCL2L1 SOCS3 PRSS2 NF1 RASSF1 PTEN BRCA2 RAD51AP1 SMAD4 BRCA1 ARID1A PRSS1 FGF19 KRAS CYP1A2 PTGS2 IDH2 KLRK1 BAP1 NR1H4 MDM2 PIK3CA CTNNB1 APC ABCB11 FGFR2 CDH1 CCND1 AXIN1 NAT2 ROS1 TYMS MTHFR FBXW7 CDKN2A TP53 PBRM1 CDK6 ABCC2
Column: 12885_2019_Article_5391.nxml--Gene_abbreviation
Caption: Table **2**  Genetic mutations and polymorphisms associated with cholangiocarcinomaMDR3BSEPMRP2FIC1COX-2CYP1A2GST01NKG2DMTHFRARY2BAR (FXR)TYMSXRCC1APCARID1aAxin-1BAP1Bcl-2Bcl-xL bPromotes apoptosisB-RafBRCA1BRCA2CCND1E-cadherinCDK6p16 bTumour suppressorΒ-cateninEGFR (ErbB-1)ErbB-2 (HER2)FBXW7FGF19FGFR2Isocitrate de-hydrogenase 1Isocitrate de-hydrogenase 2KEAP1K-RasLTO1Mcl-1 (3 isoforms) bMdm2MycNF1PBRM1PIK3CATRY1TRY2PTENRAD51AP1RASSF1AROS1SMAD4SOCS3p53

Genes (32): CYP1A2 KLRK1 ROS1 RAD51AP1 RASSF1 KRAS FGF19 SMAD4 KEAP1 BRCA2 BAP1 PTGS2 PIK3CA LTO1 CCND1 PTEN SOCS3 TYMS BCL2 ABCB11 BRCA1 APC CDK6 NF1 MTHFR ABCB4 FGFR2 FBXW7 PRSS2 PBRM1 XRCC1 ATP8B1
Column: 12885_2019_Article_5391.nxml--Protein_abbreviation

Paper: PMC6394015
